Paper: PMC10790450
Gene lists read by software from the paper's tables and supplementary files (Rummagene). Names were converted to human gene symbols, whatever the organism studied; row order is not kept.

Column: 11658_2023_Article_528.nxml-Table_1-Autophagy
Genes (6): TRIM23 TRIM31 TRIM49 TRIM5 TRIM59 TRIM63

Column: 11658_2023_Article_528.nxml-Table_1-Apoptosis
Genes (6): MID2 TRIM14 TRIM27 TRIM34 TRIM48 TRIM69

Column: 11658_2023_Article_528.nxml-Table_1-Autophagy_Apoptosis
Genes (6): TRIM13 TRIM16 TRIM22 TRIM28 TRIM32 TRIM37
